Source: Rummagene, which extracts columns of genes from supplementary tables. Genes are given as human symbols even where the study used another organism, and not in the table's order.

Genes (88): TRIP13, TCEA2, IRF8, TULP3, PHF14, TRIM31, SNAPC5, TOB1, KLF11, SOX9, ASB9, SATB2, WDHD1, TCF21, NR3C2, ARNT2, EZH2, LHX2, MXD3, SIRT5, NME2, NR1I3, ZNF557, SMAD6, CNOT6, SMARCA2, POLR3B, HEY1, CBX6, POGK, NFIL3, AR, MCM7, ZFPM2, FOXM1, DIP2C, DDB2, NPM1, ID1, MSC, PPARGC1A, ZNF7, MCM6, ZNF623, SMARCA1, ARID3A, MCM4, SS18L1, LIMD1, PHF10, LEF1, HTATIP2, NR1I2, NR0B2, PBX1, FOS, NOTCH3, GATA4, RFX5, MAF, SALL1, E2F8, ETV3, SREBF1, PHF21A, SEC14L2, BRCA2, ESRRG, SSX1, SIRT3, PCBD1, DACH1, NR2F1, PLAG1, CTNNBL1, ESR1, HMGN4, MEF2D, ZNF34, NCOR1, TRIM16, SUB1, NR1H3, TCF4, PTTG1, PTMA, SLC2A4RG, HLF
Column: aging-11-102579-s005..xlsx-subtype_1-Regulon
Caption: and ‘hormone- mediated signaling pathway’, among others, were defined for all three HCC subtypes (**Supplementary Table 4**)

Genes (75): POLR2D, NR0B2, PPARGC1A, ELF3, ZNF124, ZBTB16, PHF21A, SALL1, RNPS1, MCM6, ESR1, ELF4, POLR3C, IVNS1ABP, ARID3A, MCM2, CEBPD, SMAD6, TRIP13, TCF12, KLF5, FOXM1, NR1I3, HDAC1, TRIM24, NFE2L3, SOX4, EZH2, PCGF2, AR, HOXA5, HMGA1, RORC, GTF3C2, TTF2, NR1H4, TSHZ2, RORA, BARD1, PTTG1, HDGF, NR1I2, ENO1, HDAC2, NR3C2, TFAP2A, HMGB2, E2F8, HLF, KLF9, BRCA1, SEC14L2, NFIC, TCEA2, TEAD4, AEBP1, MEOX2, PRDM4, SMARCD1, KLF11, MLXIPL, PARP1, XRCC6, TFCP2L1, CREG1, ETV4, BCL11A, PITX1, LDB2, E2F3, TFEB, MYB, SCML1, TOB1, TSC22D3
Column: aging-11-102579-s005..xlsx-subtype_2-Regulon
Caption: and ‘hormone- mediated signaling pathway’, among others, were defined for all three HCC subtypes (**Supplementary Table 4**)

Genes (76): HMGB2, TOB1, ARNT2, SNRPB, TBX3, HLF, LDB2, NR0B2, GTF2IRD1, SNAI2, TRIM31, SEC14L2, ILF2, TFDP1, EPAS1, SMAD6, ELF3, TRIB3, NR5A2, FHL2, SOX4, E2F8, RBBP7, ID1, EZH2, MAF, AFF3, PTTG1, E2F3, POLR3C, ZFPM2, PPARGC1A, STAT3, MCM2, FBXO7, ZDHHC13, BTG1, BARD1, LEF1, SIRT5, MXD3, NR1I2, MCM4, TSC22D3, SIRT7, MAFB, ESR1, AR, TCF7L1, NR1I3, HMGA1, TCEA2, POGK, RORC, HTATIP2, PARP1, NFIB, MAFG, TLE2, TBC1D2B, ASB9, NR3C2, NFE2L3, NR1H4, AEBP1, RORA, ZNF688, ETS2, CEBPB, CNOT6, ATF4, TRIP13, FOXM1, ENO1, SMARCA2, ZBTB16
Column: aging-11-102579-s005..xlsx-subtype_3-Regulon
Caption: and ‘hormone- mediated signaling pathway’, among others, were defined for all three HCC subtypes (**Supplementary Table 4**)

Genes (124): FOXK2, ZNF189, EHF, LDB2, TRIM16, NPM1, RNPS1, GTF2E1, MLXIPL, PER1, MAFB, SALL1, HEXIM1, LEF1, ARID3A, FOXM1, TEAD4, SUV39H2, NR1H4, NAP1L4, TRIP13, DR1, MAF, TTF2, NR1I2, SOX4, NR1I3, HDGF, FOS, ESPL1, SUB1, PTTG1, E2F8, PITX2, AR, MAFG, PARP1, KLF11, NR0B2, HMGB2, CEBPD, XRCC6, SS18L1, HIVEP1, NCOR1, ETS2, MXI1, SNRPB, PER3, HEY2, CBX3, HMGA1, SOX12, ESR1, SIRT5, SMAD3, SMAD1, KLF12, RERE, BRCA1, RBBP7, NPAS2, TCEA2, FOSB, YEATS2, POLR2K, ANKS1A, GATA6, NME2, PCBD1, GTF2IRD1, ELF4, MCM2, MCM6, ING1, SOX9, TBC1D2B, NAB2, TRIM32, GATAD2A, TARBP1, HABP4, LHX2, SATB1, TOB1, SNRPD1, SMAD7, PCGF2, HLF, ZNF165, SPIB, TCF21, GTF3C2, SMARCA4, SEC14L2, TFAP2A, NR3C2, CBX6, HIC1, HOXA5, BRCA2, HMGN4, CBFA2T3, SIRT3, ZHX3, BCL11A, NRF1, PIAS3, TLE2, BCL3, ILF2, EGR1, EZH2, RFX5, ZNF432, TRIM31, KLF9, HOXB7, HMGXB4, PPARGC1A, PHF20, NKX3-1, MSC, MCM4
Column: aging-11-102579-s006..xlsx-HBV_related-Regulon
Caption: tumors was linked to candidate MRs. Detailed information on etiology-related MRs is provided in **Supplementary Table 5**

Genes (144): SATB2, SEC14L2, TCF21, ATF7, MAFB, EHF, HMGB2, HLF, ZNF85, ARID3A, AR, E2F8, POLR3C, SMAD7, PIAS3, RFX5, KNTC1, HMGB3, PTTG1, MYCN, SAP18, ESR1, HMGXB4, EZH2, MCM3, SNRPB, EGR1, WDHD1, GTF3C4, ETV3, DDB2, SMURF2, SMAD6, RBL2, TULP3, GATA6, DNMT3A, SUB1, TP53BP1, NR1H4, TCF3, YEATS2, SMARCA4, TARBP1, CBFA2T3, TRIM32, HEY1, HMGN2, ADNP, SOX12, TRIM22, BARD1, HMGA2, ARNT2, SNRPD1, HABP4, TTF2, PCBD1, RBM15B, ETV4, ZNF544, HDAC2, CREB3L1, ID1, MXD3, JRK, KLF9, MCM2, ASB6, SMARCD3, HAX1, CNOT6, DIP2C, SALL1, PPARGC1A, HOXA3, MCM7, SMARCA2, HEXIM1, PLAGL2, HDAC11, E2F5, HOXA5, SCMH1, LEF1, SNIP1, ARID4B, ZFPM2, PER2, DR1, TRPS1, DDIT3, RORA, NR0B2, TCOF1, FOXM1, MED12, ETS2, MYEF2, NR1I2, RNF4, PDCD11, POLR1E, NCOR1, CHD7, ELF1, NME2, MCM4, TCEA2, SALL2, MAF, GTF3C5, HEY2, TRIP13, RFX3, DACH1, TRIM16, DLX6, HOXA7, GTF2IRD1, PHF21A, ESPL1, NPM1, PRDM4, NR3C2, KHDRBS1, SSBP2, ZNF324, NR1I3, SUPT3H, SOX9, SMARCC1, NOTCH3, IRF8, MYBL2, ILF2, COIL, NFE2L3, ZNF83, ZNF623, SIRT5, ZNF354A, BRIP1, FOS
Column: aging-11-102579-s006..xlsx-HCV_related-Regulon
Caption: tumors was linked to candidate MRs. Detailed information on etiology-related MRs is provided in **Supplementary Table 5**

Genes (88): SNRPD1, MCM5, ERG, SMARCA2, RFX5, POLR2K, NME2, ETS2, TRIM22, GTF2E1, RFXANK, BIN1, ATF7IP, E2F8, ZFP64, CNOT3, YEATS2, HDAC11, PITX1, TARBP2, SMARCD3, KLF12, BRCA1, RELB, SNRPB, PARP1, ZBTB22, JMJD1C, ESR1, SALL1, TCF21, TIMELESS, SUB1, POLR2G, REXO4, NPM1, FOXF1, MCM6, SUPT6H, IRF8, HLF, FOXK2, FOS, DDB1, PTTG1, MCM2, SUV39H2, ZNF638, PITX3, ENO1, MCM4, NPAS2, NR3C1, GTF2IRD1, MSX1, AFF4, HMGA1, BUD31, TBC1D2B, EHMT2, AR, TRIB3, SMARCA4, LRRFIP1, POLR2L, MYBL2, BARD1, DEDD, RUVBL2, TRIM16, DAXX, MAX, ZNF282, FOXM1, LDB2, MED12, MCM3, PHF1, SOX4, NR1I2, NR1I3, MEN1, TRIP13, RREB1, PPARG, TRIM28, EGR1, TTF2
Column: aging-11-102579-s006..xlsx-Alcohoic_related-Regulon
Caption: tumors was linked to candidate MRs. Detailed information on etiology-related MRs is provided in **Supplementary Table 5**

Genes (48): CEBPD, DPF3, CHD8, ANKS1A, PTTG1, SOX12, HIF1AN, HCLS1, STAT3, GCM1, NR1I2, BARD1, IRF8, MCM3, E2F8, TRIP13, SNRPB, SIX1, ZSCAN2, TIMELESS, DENND4A, MCM5, MCM7, ESR1, JRK, ZNF219, FOXM1, TRIM16, HMGA2, TBX4, NFIL3, PAPOLA, NFIX, DIP2C, XBP1, EZH2, MCM4, TRIM24, BZW1, SMARCA1, RAD51, TAF11, MAF, RBM7, ARID3A, MYC, KLF1, ZKSCAN3
Column: aging-11-102579-s006..xlsx-Metabolic_related-Regulon
Caption: tumors was linked to candidate MRs. Detailed information on etiology-related MRs is provided in **Supplementary Table 5**

Genes (120): HEXIM1, ANKS1A, TBC1D2B, TFAP2A, GTF3C2, TEAD4, SMAD3, TCF21, AR, PITX1, E2F3, PER3, NR1H4, MYEF2, ZNF623, ZFP36, TRIM31, ASCL1, GTF2E1, LEF1, HOXB7, HMGB2, KLF9, POLR1E, PHF21A, ELF4, SIX1, MCM2, SSX1, EZH2, PTTG1, E2F8, TULP3, HMGA1, IRF8, ZNF124, NR1I3, TCEA2, NFE2L3, TOB1, ILF2, SMAD7, HSF2, TRIM32, ZNF292, RFX5, HDGF, HDAC2, MSC, EGR1, HMGN4, CHD7, ZNF165, YEATS2, RBBP7, ARNT2, NR0B2, PER2, HEY1, SOX4, PCGF2, KLF11, HOXA5, MCM6, BARD1, ETV4, LHX2, ZNF189, SMARCA2, FOS, TAF1B, MCM3, POGK, SMARCC1, NR3C2, DDIT3, PARP1, TRIM22, MAF, PPARGC1A, PRDM4, SEC14L2, ZBTB20, FOXM1, ZSCAN2, ID1, MAFG, ERCC8, TRIB3, POLR3C, GTF2IRD1, NR1I2, DACH1, LDB2, EHMT2, RORA, NOTCH3, BCL11A, HDAC11, ARID3A, CEBPD, ZNF544, NCOR1, PAX6, MYB, DIP2C, ESR1, TTF2, ENO1, FOSB, ETS2, TARBP1, HDAC1, SMAD6, SMARCA4, TRIP13, CBX6, SATB2, HLF, SMARCD1
Column: aging-11-102579-s003..docx-0-Regulon
Caption: processing inequality (DPI) method. The analysis yielded 120 MR candidates in the HCC6 dataset (**Supplementary Table 3**)

Genes (235): ZHX3, TCEA1, PPARG, RORC, ZNF239, HIF1A, POGK, GATA2, NPAS2, DENND4A, SCML1, SSB, SALL1, ESR1, FMR1, TCF21, CBFB, TAF5L, TFDP2, FOXM1, POLR2G, TOB1, DDIT3, KLF9, NR1H4, TCF4, PHF21A, HLF, POLR2B, ATF1, SNRPB, PARP1, ADNP, SRF, ZNF74, NFKBIE, ENO1, LEF1, SREBF1, ZBTB35, ARID3A, AEBP1, HMGB2, TSC22D3, TLE3, RLF, ARNT, ELF4, ZNHIT3, JARID2, HDAC2, POU2F1, CREBL2, ARID4A, PDCD11, HIC2, TRIP13, TSHZ2, SAP30, NR5A2, ZBTB16, PHF20, ECD, BRCA1, SOX13, ZNF146, TRIM24, TRIM31, TAF6, XRCC6, PER1, TARBP1, TRIB3, PDLIM1, SMAD1, TCEA2, PCBD1, OVOL2, HSF2, PRDM4, JUNB, CHAF1A, CHD7, ZNF175, HEXIM1, GTF3C4, WWP1, TRIM27, EIF5B, FOS, SOX4, MYCN, ZNF84, MYB, SIRT3, CEBPA, E2F8, ILF2, RFX5, SSBP3, ARID4B, ELK4, TRIP4, DR1, HTATSF1, BAZ1A, TRIM33, FHL2, CEBPD, SATB2, FBXO7, NR1I3, DPF2, YEATS2, ZNF7, NR0B2, BCL11A, ASXL1, PAPOLA, GTF2E1, TBC1D2B, RUVBL1, NR3C2, MYC, BCL3, MAFF, ILF3, GLI3, KLF10, TEAD4, E2F3, HTATIP2, IVNS1ABP, CHD1, BOLA1, ZNF143, SNAI2, JUND, RNF6, PRP4K, BBX, SCMH1, HMGB3, SMAD6, LDB2, MCM7, NFIC, HAX1, FOXK2, E2F5, NR1H3, MLXIPL, NCOA6, HABP4, BLZF1, DIP2C, TCF3, ZNF165, MYBL1, TAF5, COPS5, MCM2, SP3, GTF2A2, PSIP1, SNRPD1, PIAS3, ZHX2, CEBPG, SAP30BP, CREG1, POLR3C, RBBP7, TAF1A, RAD51, ZXDC, CNOT6, ZBTB20, PPARGC1A, PITX1, ETV5, EZH2, EHMT2, DBP, ZNF623, PTTG1, NFYA, SP2, NR4A1, SMARCC1, MAF, RORA, RFC1, GTF2IRD1, TBX3, TRIM22, ARID5B, NRBF2, SEC14L2, MCM6, TTF2, PER3, TARDBP, DAB2, KNTC1, HMGA1, ETV1, HDGF, POLR2K, DEK, NR1I2, GTF2H1, KLF12, GATAD2A, RAI14, IRF6, DNMT1, SOX9, APEX1, HMGN4, TRIM32, AR, PHF7, NPM1, SREBF2, TRIM28, RNF4, TFAP2A, GTF3C3, ZBTB10, RBBP4, TIMELESS, EGR1, NFKBIA, DRAP1
Column: aging-11-102579-s003..docx-1-Regulon
Caption: processing inequality (DPI) method. The analysis yielded 120 MR candidates in the HCC6 dataset (**Supplementary Table 3**)

Genes (386): SMARCC2, DEK, E2F6, GMEB2, COPS5, POLR1C, TRIM33, ZNF76, RXRB, ZDHHC13, PAPOLA, NCOA3, PCBD1, HOXD1, PIAS3, PWP1, NR1I2, HEXIM1, FOXM1, ESR1, TFPT, TAF10, HLF, PRDM9, APEX1, NFIX, ASCC2, MEF2D, RUVBL2, MRTFA, NAP1L4, MXD3, ZNF20, PLAGL2, ZNF444, HTATIP2, FHL2, ASB9, E2F1, BCL6, H1-10, POLR3B, PAWR, CHD7, ZSCAN5A, XRCC3, STAT4, MSX1, CHD1, NR3C1, TSHZ2, KHSRP, ZNF281, NFIL3, HES1, PPARG, HDGF, ZNF7, TOB1, PHTF1, TBP, AIP, HSF2, E2F3, ZFP36L1, ZNF165, ENO1, AHCTF1, ZNF189, PIR, MTA2, ETS2, EGR1, SEC14L2, CBFB, SSBP2, HMGN1, ZBTB5, RBBP7, ETV4, NCOA6, NR1H3, CEBPG, PIAS1, PBX1, CNOT3, TTF2, ZNF146, CTDSPL, SMARCA4, CNOT2, NFIB, NR1I3, PARP1, ASXL1, JUNB, CSRP2, TRIB3, NFX1, ZNHIT3, NAB1, PTTG1, ECD, ONECUT1, PRDM4, POLR2G, NKRF, RXRA, YBX1, PHF14, SSB, CHAF1A, AEBP1, YEATS4, CBX4, ATF4, SIX5, ZNF358, HABP4, GTF2E2, BRPF1, SUB1, DEDD, ARID5B, TRIM24, ELF1, ZNF593, TRIP6, CRABP2, SMAD5, FOXJ3, HOXB5, MCM2, ZNF688, HDAC2, BTG1, TSC22D3, ETV5, SMAD7, ZNF142, ZNF337, TBC1D22A, BAZ1A, MLXIPL, WWP1, SMARCA1, ELL, ZBTB40, KLF6, ZNF586, TAX1BP3, GTF3C3, TFDP1, POLR1D, CBX8, CEBPA, BTF3, NR5A2, PHF21A, BATF, KHDRBS1, GTF2A2, FOS, FOXA1, NPAS1, NFE2L3, DNMT3L, SAFB2, SMAD6, GTF3C5, ZNF22, NFKBIA, HDAC1, POLR3C, TCF4, ZFP36, SNRPB, STAT1, MCM3, DNMT1, TARBP1, EPAS1, TAF1A, SUZ12, ZKSCAN1, HIPK2, SOX4, DPF2, RBMX, DBP, ARNT2, ZHX2, ZSCAN18, ID2, E2F5, TBX21, TARBP2, GTF2H4, NFKB2, TSC22D1, TBX3, BAZ1B, CHD4, GTF2F2, RBM14, TAF6, ETV6, ELL2, SP3, SREBF1, NR4A2, PMS1, RORC, MTF1, KLF12, HDAC11, HEYL, TIMELESS, HMGB2, DDX5, ZBTB33, AR, E2F2, LDB2, EMX1, ZNF518A, BUD31, ZNF408, GON4L, NFE2L1, SSX1, SALL2, COIL, NR3C2, CENPB, MYBL1, POLR2F, GTF2E1, MED6, PBX3, ONECUT2, ELF4, BTG2, TRIP13, OVOL2, CREBL2, NFE2, YEATS2, BBX, MED8, MAFB, HMGB3, CIC, XPC, RBL2, LMO4, ATF5, PDLIM1, EN2, MYCN, CNOT6, SOX13, REXO4, IRF6, PBXIP1, USF2, SMARCC1, KLF9, TGIF2, BTAF1, LZTR1, SP1, HEY2, RORA, SMAD3, FOXD2, TRRAP, ASB8, PPAN, MCM6, ASCL1, HOXA10, XRCC6, NR1H2, ANKRA2, RNF4, DRAP1, DMTF1, MYB, HSF2BP, SUPT5H, PBX2, ZSCAN2, TRIM31, RNPS1, HHEX, PITX1, PRRX1, HAX1, PEG3, HCFC1, ZBTB20, TCF3, ILF2, TBC1D2B, ATF1, KLF2, POU2F1, SUPT4H1, SIRT5, SETBP1, BARD1, ELF3, RGS14, EGR2, HOXC4, EZH2, ZNF133, SIX3, SMARCB1, HMG20B, ZNF143, SAFB, TLE5, MYC, TAF1B, TRIM28, GTF3C2, ZNF207, IVNS1ABP, RING1, CREG1, FOXJ1, SUPT16H, SMARCE1, POGK, MTA1, HBP1, DAXX, ARID3A, IKBKG, SND1, ZNF442, PIAS4, SMARCD1, KNTC1, SSRP1, RFX5, DAB2, EEF1A1, HIC2, PHB2, TOP2B, ID3, MSC, SLC2A4RG, IRF9, SMAD4, KLF15, RNF141, SCAND1, MAF, ADNP, POLR2L, POLR2D, ZKSCAN3, DDIT3, HSF1, SOX9, BCL3, FXR1, BOLA1, LMO2, TSG101, ILF3, BCL11A, SUPT3H, NR2F6, ATF6, CEBPD, AATF, ATF7IP, PPARGC1A, POLR2H, CHD8, LEF1
Column: aging-11-102579-s003..docx-2-Regulon
Caption: processing inequality (DPI) method. The analysis yielded 120 MR candidates in the HCC6 dataset (**Supplementary Table 3**)

Genes (44): HMGB2, PHF21A, NR3C2, POLR3C, EGR1, LDB2, TARBP1, LEF1, PTTG1, ESR1, ARID3A, SMAD6, NR1I3, HMGA1, HLF, TCF21, GTF2IRD1, TFAP2A, PPARGC1A, POGK, BCL11A, MAF, TRIP13, DIP2C, TCEA2, NR1I2, SEC14L2, KLF9, NR1H4, ENO1, EHMT2, E2F8, EZH2, TRIM22, PITX1, MCM2, E2F3, ILF2, AR, SOX4, YEATS2, NR0B2, PARP1, FOXM1
Column: aging-11-102579-s001..xlsx-MR-Unnamed_0; aging-11-102579-s001..xlsx-MR-GSE14520_cohort; aging-11-102579-s001..xlsx-MR-LIHC
Caption: Besides reaffirming findings from previous studies (**Supplementary Table 8**)

Genes (119): YEATS2, ILF2, AR, ZNF124, DDIT3, FOS, PER2, NR3C2, HLF, TEAD4, SATB2, MCM2, FOXM1, RFX5, ENO1, HMGA1, SMARCC1, ZSCAN2, HOXA5, ETS2, HDAC2, ELF4, MYB, ANKS1A, BCL11A, LHX2, HDAC11, TTF2, ESR1, LDB2, TARBP1, MAFG, PARP1, CEBPD, GTF2E1, POLR3C, PPARGC1A, HDAC1, ZNF623, NR0B2, PCGF2, HDGF, E2F8, TRIM31, GTF2IRD1, FOSB, TULP3, SOX4, TBC1D2B, MYEF2, ZNF165, NR1H4, SEC14L2, KLF9, HEXIM1, SSX1, PITX1, SMARCD1, ETV4, CBX6, ARID3A, PAX6, IRF8, TOB1, HMGB2, ERCC8, NOTCH3, RBBP7, E2F3, ZNF292, TRIM32, NCOR1, EZH2, NR1I3, SIX1, DACH1, LEF1, PTTG1, EGR1, POGK, BARD1, PRDM4, HMGN4, NR1I2, MSC, TRIB3, NFE2L3, ZNF544, ARNT2, HEY1, KLF11, ZBTB20, DIP2C, GTF3C2, TRIP13, MAF, MCM3, HSF2, ASCL1, ZFP36, SMAD3, TFAP2A, PER3, SMAD7, ZNF189, SMARCA2, SMARCA4, MCM6, TCF21, PHF21A, HOXB7, TAF1B, TCEA2, TRIM22, EHMT2, CHD7, ID1, SMAD6, RORA
Column: aging-11-102579-s008..xlsx-Regulon-MR
Caption: regulon subsets in HCC samples. Detailed target information for each MR is provided in **Supplementary Table 6**

Genes (482): ITIH4, GBA3, CDO1, CKS2, S100A10, OAT, CYP26A1, HSP90AB1, ETFDH, MT1X, APOF, CXCL14, SERPINF2, CDCA3, AASS, MACROD1, CYP2B6, UPB1, CDC20, ADH6, ACADS, GADD45B, PODXL, CYP3A43, F9, ALDH6A1, SLC6A16, NDRG2, NCAPG, G6PC1, CYP39A1, SQLE, DEFB1, SIGIRR, CFHR4, STAB2, CAP2, KIF20A, CCL20, TAT, ALDH1L1, LONP2, SEC14L2, KDM8, CYP4A11, CEP55, CBR4, MT2A, KCNN2, SLC17A1, ILF2, TBCE, LY6E, PCLAF, CXCL2, CCL16, SOCS2, BHMT, ALDH2, MBL2, NPC1L1, LYVE1, CENPF, MLLT11, SPP2, OIP5, EZH2, GPD1, HSD17B6, LECT2, FAM13A, HGD, JPT1, MTTP, DLGAP5, C6, MT1E, GSPT2, CCNB1, EGR1, ACSL4, PPARGC1A, MPDZ, THY1, STARD5, HPGD, SULT2A1, FAM149A, RND3, FMO2, ECM1, BBOX1, SRD5A1, TUFT1, UBE2C, GCDH, S100P, RRS1, LAMC1, NUSAP1, C1RL, IL1RAP, CDK1, ATAD2, PCOLCE, SRPX, H2AZ1, DKK1, HPR, ECHDC2, SCAMP3, GPNMB, NR1I2, HSD11B1, MXRA5, GNMT, NR3C2, FBLN5, DCN, PARP1, PBK, AKR1C3, MSRA, MELK, ROBO1, AKR1D1, AZGP1, FEN1, FCGR2B, SLC27A5, TKT, ACSL1, SLC16A2, RRM2, SF3B4, IGFALS, AFM, OGDHL, ATP6V1C1, SLC17A3, ANXA10, RDH16, DPT, CD1D, NNMT, PLG, CYP4F12, SORL1, RNF125, KMO, CFI, MS4A6A, GPC3, CYP4A22, PON3, IGFBP2, MT1G, CDKN3, HPX, PZP, GCGR, ACACB, CCNB2, FBP1, IGFBP4, CYP2C8, RBP1, HSPB1, SGCE, MAN1C1, PRCC, GRHPR, CXCL12, TDO2, CD5L, FTCD, NUP37, HBB, SLCO1B3, GBP2, CCL19, SLC16A4, ALDH8A1, PROM1, IGF2BP3, CD14, PEA15, PIPOX, STK39, JCHAIN, GLYAT, ABAT, TAGLN2, LIPG, PSPH, CLIC1, LCN2, CPN2, FXYD1, NDC80, CYP2C18, SLC10A1, CTH, TKFC, MID1IP1, PRIM1, RGS5, HGFAC, TACC3, HJURP, CETP, HSD17B2, PROC, BCHE, TUBA1C, PRODH2, NSUN6, ARG1, COL5A2, ENO3, TPX2, ACAA1, ENPP2, MCM6, KBTBD11, SHBG, HLF, PRG4, SERPINA4, PEMT, STEAP3, COLEC10, TTK, APCS, BHMT2, CDK4, HPD, EFHD1, CCNA2, SMYD3, SLC2A2, DNAJC12, DLK1, KIF14, ZYX, SLC6A12, FOS, FMO3, CLEC4M, ABCA8, CDA, KPNA2, LPA, CES1, HMGCL, GNE, SKAP1, ACLY, VIL1, NAT2, F11, DCXR, PDK4, HAO1, CYP2J2, ACSM5, KLKB1, VNN1, ENPEP, TXNRD1, MEP1A, SPINK1, ADH1A, CYP1A1, C4BPA, AKR1B10, MDK, COL4A1, TRIP13, ABCB4, RFC4, CKS1B, AOX1, AKR7A3, COCH, CYP2C9, CFP, ECT2, PBLD, CENPM, PEG10, COLEC11, TTR, PLAAT3, ZWINT, MME, CRHBP, FOSB, HAAO, C8orf33, SDS, SAA1, CUX2, SLC1A2, PAMR1, CDHR2, C1R, PAFAH1B3, MFAP4, ASPM, BGN, AURKA, ID1, GJA1, ANGPTL3, FOXM1, DTL, CYP2C19, STIP1, CYP4F3, MARCO, DHRS1, OLFML3, PLVAP, C8B, GCKR, CSAD, C7, RAD51AP1, UGT2B17, SAE1, TOP2A, TCIM, CPS1, ETNPPL, RCL1, PRC1, SLC27A2, CPEB3, SLC46A3, GREM2, PROZ, SLC22A1, HRG, VNN2, GLS2, MAT1A, PON1, TUBA1B, ANXA2, MT1F, GSTA2, CAT, AFP, CENPU, XDH, FCN2, DAO, LIPC, FCN3, PFKFB1, SLC38A6, SLC22A7, ASPA, ANO1, ADAMTSL2, MUC13, CLEC1B, TFRC, SPP1, CLDN10, KCNJ8, CA2, ACSM3, MMP9, PCK1, ADH1B, HABP2, RAB26, CD24, TMEM45A, FADS1, MAPRE1, CPED1, ZBTB16, RNASEH2A, MCM3, RIDA, CIDEB, ACADL, PPP1R1A, ST3GAL6, CYP4F2, ASS1, DPYS, MASP2, COL15A1, TP53I3, RACGAP1, IGFBP3, RRAGD, NEU1, UBD, PTTG1, CCT3, MT1H, CNIH4, KIF11, PLAC8, LYZ, RUNDC3B, SERPINA10, TUBG1, NEK2, GHR, HP, DBH, AGXT, CLGN, ALDOB, SFN, GPT, CYP3A4, GYS2, GABARAPL1, C9, CA5A, LAPTM4B, LIME1, GMNN, NQO1, TMEM47, CYP2D7, PLSCR4, MST1, NR1I3, GSTZ1, AQP9, ALDH4A1, ADH1C, MCM2, CYP1A2, SLC25A15, IL13RA2, TCEAL9, ABCA6, CYP2E1, ACSM2A, HAO2, HMMR, EHHADH, CCN1, RGN, GADD45G, ITIH1, SLC38A4, GRAMD1C, SRD5A2, ALPL, VIPR1, SULT1E1, SLC17A2, OTC, EPHX2, UCK2, ACADSB, CHST4, SNRPB, DNASE1L3, RAB17, C8A, MT1M, SLCO1B1, HAMP, VRK1, AR, IGF2BP2, RGCC, KIF4A, IGF1, SULT1C2, SNRPD2
Column: aging-11-102579-s004..xlsx-DEG-Symbol
Caption: genes (32% of them upregulated) and included well-known HCC biomarkers (e.g. GPC3, AFP, KPNA2; **Supplementary Table 2**)

Paper: PMC6949064
